Paper: PMC12688174
Source: Rummagene, which extracts columns of genes from supplementary tables. Genes are given as human symbols even where the study used another organism, and not in the table's order.

Column: MOL2-19-3596.nxml-Table_2-UCSC_RefGene_Name
Genes (29): AAAS, ADK, APOBEC1, ATG2A, CCDC185, CDK11B, CFAP45, DOK7, ERICH1, FANCA, GPBAR1, NPRL2, NSD2, PDE11A, PHYHD1, PLEKHG5, PSMD5, RAD21L1, RNF39, S100A14, SDR42E1, SHOC2, SLC39A4, SRP9, STARD3, TAP2, TCF7L2, TNNT1, TRPC5

Column: MOL2-19-3596-s001.xls-Delta-expression-genes-Unnamed_1
Genes (46): ACOT7, ADCY4, ADK, ARSG, CCND2, CD53, CDK11A, CDK11B, CHCT1, COTL1, CYB561D2, DNAJC15, FAAP20, FUNDC1, GSPT2, IGF2R, IGSF9B, IRF4, ITPKB, JSRP1, KBTBD7, KIAA0319, LDAH, MAEA, MX2, MYCBPAP, MYO15B, NPRL2, NR3C1, NUDT13, OBI1, PLEC, PTPRN2, SETMAR, SLC16A3, SLC39A4, SLCO5A1, SND1, SPATC1L, TMEM14C, TMEM33, TRIM61, XKR6, ZNF575, ZNF582, ZSCAN31

Column: MOL2-19-3596-s001.xls-Ancetry_Delta_Expression-Table_S4b_Ancestry-specific_CpGs-Gene_pairs_with_absolute_mean_methylation_differences_delta_greater_than_10_within_the_promoter_region
Genes (7): ARSG, FUNDC1, GSPT2, NR3C1, XKR6, ZNF582, ZSCAN31
